Source: Rummagene, which extracts columns of genes from supplementary tables. Genes are given as human symbols even where the study used another organism, and not in the table's order.

Genes (652): AARS1 AKR1A1 TPM1 NDUFV2 UBE2D3 SYT1 RAB2A OXCT1 MPST DARS1 RAB6B SLC25A3 NAP1L1 PSMB3 COX7A2 NDUFS5 UQCRC2 TMOD2 HEPACAM CISD1 YWHAG CRKL DLD ANXA5 RNH1 TUFM LRPPRC HNRNPU AGL VDAC2 DIRAS1 ENDOD1 OLA1 SUCLA2 COX6A1 NPTX1 HSPD1 TOMM70 NDUFS1 NDUFAB1 RPL7 CCT3 UBE2N CDC42 PPP5C PSMA3 PSD3 HAPLN1 SNCG ACOT13 RPN1 EEF1G RAP2A CPLX1 ANK2 CAT SLC6A11 TPD52 UBA52 PKM NDUFA10 RPS13 ATP6V0A1 EEF2 ABR RPL9 RPL14 COX7A2L LDHB PPP1CA COX5A INPP1 A2M C2CD2L NDUFA9 EEF1A1 ATP6V1A ATP6V1D DGKG MT-CO2 PGAM1 PSAT1 TPPP STIP1 BRK1 ABAT KRT1 ACTR2 SLC8A2 PRKAR2B ZMPSTE24 HPCAL1 RPL8 H1-2 TF APOA1 ATP1A1 ACO2 TXN DLST PRDX5 SNRPD1 ADD1 DDX5 ATP6V1C1 ABI1 RAB15 ATP6V0D1 PPM1F SLC2A1 CAMK2A ACOT7 PSMB1 SLC17A7 TTR TPI1 EIF4H SLC32A1 RPL24 RHOA UCHL1 RAB3B SCAMP5 UQCRB RPN2 TST TOLLIP AP1B1 CNTNAP1 GLUL FABP7 KRT76 SFXN1 PSMA6 TUBB2B RAP1GAP GRHPR YWHAZ EEF1B2 ACAT1 XRCC5 RAB14 MTHFD1 RPL12 MARCKS HTT ABHD12 RALA GLS CAMK2G SLC25A22 DDAH1 MPC2 PSMC3 VPS29 NDUFS3 SIRPA NDUFS6 COPS3 HK1 KRT79 IDH1 NCAM1 RAN SRCIN1 LYPLA2 CEND1 KBTBD11 H2AZ2 GDI2 LAP3 GAPDH SYNJ1 ARL6IP5 ARF5 IQSEC1 PURA HNRNPA2B1 RAP1GDS1 MDH2 THY1 RPS16 KRAS PDIA3 SNCA IDH2 KPNA6 AP2S1 VDAC1 KCNA3 SCAMP1 LY6H SOD2 RAC1 WDR1 CAPZA2 PGK1 DCTN2 AQP1 MAP1B PRKDC L1CAM CD47 TUBB2A FH CLTC COX4I1 RPS4Y1 PABPC1 HPCAL4 SYN1 CFL1 NEGR1 YWHAH MAG PCSK1N RAB10 CCT5 TUBA1B GOT1 CD81 PRKCSH ATP6V1H PPP3CB PSMA5 AP2A2 CDH2 DUSP3 GDI1 RAB11B ECHS1 GNA11 QDPR HPRT1 H2AX KCNAB2 VAPA CANX FLOT1 DPYSL2 ST13 PDXK RPS6 ATP1B1 ALB SPTBN1 RPLP2 SLC4A4 CAMK2B CKB ACTG1 COXFA4 PYGB MAT2A MAPT ALDH2 PSMC6 BDH1 ATP5MF SH3GL2 S100B GFAP RPS19 PGD HP PRNP POR CTNNA1 CCT6A NDUFB4 PDHB EIF2AK2 PLP1 ATP2B1 HPCA HSPA9 TCP1 HSP90AB1 KCND2 PHB2 ANXA6 GMFB PTPRN SLC4A1 EPB41L3 SLC6A1 SNAP25 MTARC2 PRKACB RPL18 ARF1 PGRMC1 CYB5B ATP5PF SUCLG1 OGT SLC3A2 SYP LANCL2 ARPC4 NPTXR PURB IDH3A ATP5PO CCT2 OTUB1 HNRNPA3 PGM1 PEBP1 CLTB GDAP1 SLC1A2 GRIA2 PDHA1 RPS9 OGDH KCTD12 ATP6V1G2 SRSF3 PFKP ANXA1 MECP2 CAND1 PRKCB XPO1 NSF SEPTIN3 PTK2B ACLY GRIA1 MAPK1 HADHA MBP AAK1 SLC25A11 RAB1A ARHGAP1 SLC60A1 MATR3 PSMD2 NCDN G3BP2 CCT4 ACTR3 PAFAH1B3 KRT5 RAB3C SNAP91 RPS7 GARS1 ARPC5 FASN HSPA8 DLG3 GNB2 GNAO1 ALDH7A1 ZNRF2 NME2 TAGLN3 VAMP2 PRKCE NDUFS7 H2AZ1 VSNL1 YWHAQ DNAJA2 GPR37L1 STX1B REEP5 GSN ARHGDIA SLC25A12 CDH13 PPP2R2A PRXL2A MT-ND5 MAP2K4 PFN2 PSMB2 SHANK1 RTN3 RAB7A CAPNS1 HNRNPK SV2A GNAI1 CNRIP1 ACSL4 CRYAB CD9 ISOC2 MYL12A USP5 CPE PC PPM1E TKT CD59 ATP5MJ KHSRP SDHB SNRPD3 FGB ARL8B MT-ND1 ATP6V1E1 GLUD1 FTL GAP43 UBE2V1 SFPQ LSAMP RAB5B FKBP1A DNAJC6 NEBL CNTN1 MIF GPI CNR1 NDUFA8 BSG EPB41L1 RPLP1 RPL7A MT-ND4 SLC12A2 COX5B AP2M1 ARPC3 ALDH4A1 AGAP3 DHX9 PFN1 MT-CO3 SYNGAP1 MT-ATP6 HSPA5 CORO1A RPL4 RAP1B ABI2 DBN1 PTGDS SLC6A17 GPM6B COX6B1 NIPSNAP1 EIF4A1 YWHAB ATP1B2 CD38 HNRNPC TUBB4A BASP1 TUBB6 VCP AK1 ICAM5 ITGB1 ACTB GNAQ ACTN4 PPP1CB ATP5F1B CSNK2A1 PALM ALDOA PRPS1 PRKCG PSMB6 NFASC CNP GOT2 NCKAP1 MT-ND2 PSAP NPEPPS ATP5F1A RPL23A ALDH5A1 CSE1L CRIP2 NDUFS8 OAT CACNA2D1 ADD2 LAMP1 MAP2K1 PIP4K2B HSP90AA1 CTNNB1 RAB35 CLDN11 ATP1A3 RAB3A SEC14L2 GABRG2 ACTR1A PGLS PPP2R1A MTCH2 GDAP1L1 ATP1B3 RPS8 HSPB1 GPM6A ATP2A2 NUMBL AHSA1 SGIP1 VCAN TUBA4A HNRNPH3 SYNGR3 COL1A1 PFKM ANXA11 PRDX6 RPL19 TNC FARSA GNAZ DMXL2 SLC1A4 SEPTIN8 GPD2 ATP6V1G1 PARK7 DYNLL2 LETM1 RAB1B CAP2 RPSA HBB DLAT UQCRFS1 HSPA2 SBF1 ACSL6 SEPTIN11 ATP6V0C CNIH2 EZR RANBP6 PSMB4 TUBB RAD23B PSMB5 ATP5F1D LAMP2 CRYM ANKS1B COX6C PSMC1 TUBB4B SDHA PSMD7 PAFAH1B2 CBR1 NDUFB10 AMPH EPHX1 AQP4 FTH1 HNRNPL HSPE1 RAB8B GSTM3 CCT8 GJA1 ATP6V1B2 CSRP1 SV2B HNRNPH1 CS GNG2 MICOS13 NDUFC2 MDH1 DNM1L NDUFA7 IDH3G UQCRC1 HEBP1 ENO2 NAPB NDUFS2 AP2B1 ATP5F1C PPIA H1-4 NDUFA6 YES1 APP SOD1 PTPRZ1 SYNGR1 VPS35 PHYHIP HYOU1 STXBP1 P4HB SLC1A3 UQCRHL YWHAE CD200 UBA1 NDUFA2 ATP5PB NDUFV1 GNAS PREP CALR SYN2 MAP2 SPR WASF1 NME1 SCRN1 HSPA4 APOE CYC1 CAMKV NDRG2 TOM1L2 AHCY FAAH ERLIN2 HADHB DNAJC5 KRT6B BLVRB CD44 DSTN PHB1 ENO1 DECR1 HOMER1 RPS20 ATP5PD CPLX2 RPS2 SEC31A KRT10 DYNLL1 ATP5MG EIF5A FGG SLC25A4 OPA1
Column: 12035_2025_5432_MOESM10_ESM.xlsx-DSY_vs_Ts66_3M-Supplementary_table_11_List_of_DEPs_overlapping_between_mouse_Ts66Yah_and_human_DS_comparisons_of_young_groups

Genes (792): ARPC5L TMPO TPM1 RAB2A NDUFS4 GRIA3 TUBA8 SEPTIN3 RAP2A SEPTIN5 MYL12A RNH1 ATP6V0A1 ABI1 PLPBP RAB33B HSPB1 ACSBG1 CAMKV KBTBD11 CBR4 ATP6AP2 CCT3 DNM3 ABI2 LETM1 CAP1 GPD1L ERMN NDUFB8 METAP2 SNPH DCLK2 WDR37 FKBP1A FAAH DPP6 TXN CDIPT NCAM1 EIF2AK2 DNAJB6 PTPRZ1 LRRC47 PGM1 SPTBN1 ACYP1 OPA3 GPD1 TXN2 EEF2 SNAP25 RPS8 AGK CTTNBP2 CYFIP2 GAP43 MTHFD1 NCALD RPS17 RIDA PPIA INA ADD1 HYOU1 PSAP PURB WIPF3 GNG4 TUBB2B SUCLA2 HAPLN2 TST AHCYL1 MOG UCHL1 CAMK4 AKR1A1 GMFB SEPTIN6 ATP8A1 ADD2 CARNS1 TPM3 POR AP2A1 SYNPO ATP1B1 GJA1 EPB41L1 GPR37 ATL1 ALAD ATP1B3 RPL17 GFAP HNRNPDL RTRAF DYNC1I1 SV2B BASP1 HPCAL4 ACTB ARHGEF2 HNRNPA3 GNAO1 VPS29 ATP5F1D FABP5 PCBP2 RPL18 ARFIP2 CA2 SYNCRIP PPP2R1A CRYM GGT7 CFL2 MAP2 RAB6B H2AZ2 RHEB DHRS4 H2BC12 ANXA1 CEND1 HSDL2 SOD1 NEGR1 NRN1 VDAC3 CBX3 SUGT1 NDUFA7 RPL35 PRKCE UBE2O CYB5R1 LAMP2 RAB15 CCT8 STUM NDUFA9 RPL27 MTCH2 RPL14 CFL1 PIP4K2B NPEPPS TFAM FSD1 GABBR1 DHX9 GNG2 ATP1A3 ITPA PFDN6 PLAA LTBP3 RPS6 GNAZ EIF2S1 MAP2K1 SNU13 NDUFA8 TALDO1 TTYH1 CKB ATP2B1 PDE2A ACTG1 RPL22 RARS1 PSMB5 TAGLN3 NDRG1 CRYAB COX5A ARF5 EIF4A1 MBP GRB2 DGKI THY1 HGS TOMM22 JAM3 ATP6V1G1 EPHX1 PDHX NME2 PCYOX1 ATP6V1E1 CORO1A UBA3 NIPSNAP2 PADI2 RAB5B EPDR1 RPS4Y1 FECH PGM2L1 DLAT RPS13 CLTB LSAMP ACTR3 GGCT AARS1 GNAS ARFGAP1 NEFL ILF2 PYGB NUMBL USP46 KHSRP CNOT12 SOD2 HSPD1 RPL9 CD38 RPL11 CAND1 CNTNAP2 SEPTIN4 ACTN2 MAPT PFN2 H2AZ1 WDR1 ENO1 SLC6A17 PSAT1 RAB35 IDH3G SLC4A1 AAMDC SRSF2 LGALSL SUCLG1 SLC6A1 ATP5MK MSRB2 ENPP6 LDHB C2CD2L ATP1B2 PKM ELOC MTFR1L CAP2 RAP1GDS1 MAP1B MDP1 SUMO2 GRM5 UQCRFS1 MACROH2A1 MAG DDAH1 MYO5A OMG COX6C RAB7A ANKFY1 SLC25A11 GNB1 USP12 MT-CO2 UQCRQ DTD1 CD44 RPL31 SYNGR3 IDH3A HPCA COX5B TSPAN7 GABRG2 SEPTIN11 ANKS1B PLPPR4 TOMM70 MT-ND2 COXFA4 MAP1A PHB1 STK39 HK1 VCP EIF4E PALM PSMC3 ENO2 GSK3A EIF4A2 ATP1A2 NUCLEOLIN TSPAN2 SRSF3 HEBP1 PACSIN1 RAB5A ARPC1A CAPZA2 GPRC5B NAXD BCAS1 PCBP1 ATP2A2 GAPDH SEC22B DNAJC5 NDUFB3 ALDOA ATP5PB CASKIN1 RPS27A RAB14 PGBD5 ACLY VDAC2 TPPP CDS2 RPSA NAP1L1 PHYHIP ATP6V1D VCAN RAB5C ACTR2 NAMPT CDC50A PRPF19 PSMB1 ARHGDIA FBXL16 PPP1R9B NDUFS8 RPL12 MCCC1 GNB5 CCT5 FLOT1 PIP5K1C FXYD7 SEPTIN8 DYNC1LI2 PSMC1 NCS1 CORO2B SLC1A3 ATP2B2 PSMA3 YWHAB DCXR HIGD1A CLDN11 STX1B NDUFS6 CNP SYNGAP1 UQCRB NAPG TNIK CD47 CYP46A1 KRT10 TNR H2BC3 GAD2 RAC1 ATP5MJ NUDCD3 RPL13A PIP4K2C KIF21A PLXNA1 PAFAH1B2 FH PGAM1 PHF24 TPI1 NDUFV2 DLGAP1 RTN3 SMPD3 CBR1 PEPD CPLX2 SH3GLB2 PPP1CB RABL6 PRKACB NCKAP1 MAP4 TARDBP H2AX NCAN WASF3 RAB8B CAMK1D DBN1 S100A1 MYL6 AP2M1 TPD52 GOT2 ARPC2 H2BC18 GNA11 NARS1 LY6H TIMM13 GPRIN1 SYN1 TARS1 SH3BGRL3 HSP90AB1 NLGN2 VDAC1 SLC32A1 VAPB PRNP WASF1 S100A13 CAMK2B RPS20 NFASC CCT4 P4HB DLG3 CD81 KIF3A RPS19 SPTAN1 EXOC1 TUBB4B RHOG GNAI1 AGAP3 ELAVL1 RPS3 RPL19 SLC25A4 CPLX1 PCYT2 TUBB2A LIN7C PGRMC2 YES1 ATP5MF CD9 EFHD2 SIRT2 RAB11B NDRG4 PPM1E RPL26 SYN2 CACNA2D1 IMMT AMPH SH3BGRL PGRMC1 RNASE10 HAGH SDR39U1 SCAI NCDN SERPINB6 CYC1 AP2S1 DBT ROCK2 DHRS1 SNRPD3 STOML2 ACADM TNC LRRC7 CST3 MPP2 RPS16 MAPK3 PTPRN GRIA2 SCAMP5 ERLIN2 PDHA1 RALA ACO2 ENSA CNTNAP1 ARPC4 DBNL UQCRC2 PDHB SNCA UBQLN2 APRT PSMC6 STXBP5L DLST FGB MAPRE3 YWHAH STX1A HAPLN1 NDUFB4 ANXA7 YWHAQ PMPCA ARL8B ATP1A1 SMAP1 IMPA1 RAB1A RAB10 PSPH H2BC15 CORO1C ATP5PF MICU3 TRIM3 MT-ND3 RAB3A RPS2 SFPQ RPL27A ANXA11 CSE1L YWHAG HSPE1 SLC25A3 PDXK AK4 LAMP1 MAPRE1 NHERF1 SORBS1 TUBB ARHGAP44 ARPC5 SLC12A5 SV2A NFU1 SLC8A2 HSPA8 HNRNPA2B1 SRSF1 ACOT9 CAMK2G PRKCSH ALDH1B1 DPYSL2 GLUL DNM1 RTN1 UBE2K SERPINA1 GDI1 SNX3 HNRNPL BSG CCT7 APP PEBP1 PRRT2 LONP1 HSPH1 SLC60A1 LANCL1 GPHN SCRN1 SEC14L2 XPO1 PRDX1 PLP1 CRYZ CTBP1 QDPR SLC1A4 ICAM5 EIF3I COPS6 CSPG5 SYNGR1 PRKAR2B XRCC5 FTH1 AP3D1 PLD3 SETD7 TXNL1 SH3GL2 PEA15 GOT1 CORO1B APPL1 RPL30 LGALS1 DDX17 RPS14 DYNLL2 CDC37 PRDX5 SLC25A12 CYFIP1 CCT2 PPP3R1 KRAS CDH13 H1-4 CLTA SYNPR OGDH RPL38 PSMA1 RACK1 CAPNS1 GLRX5 SEPTIN7 NUTF2 CTTN TBCB KCTD12 ITPKA NDRG3 HDHD3 SKP1 EPB41L3 AQP4 DLG2 PSD3 NAPA PAFAH1B3 ARPC3 MTPN CD59 PFKL CRIP2 NEBL COX6A1 ATP5F1C HADHB NACA APOE CBR3 ALB PGD SLC16A1 OXCT1 PC GPM6A PPP3CB GDPD1 IRGQ RUFY3 COX7A2 STX12 EXOC6B DCTN2 RPL18A EEF1A1 G3BP2 NUDT3 HSPA12A ATP5IF1 SYP TPT1 SYNJ1 CS EIF3J DNM1L ANXA6 GPM6B PPP3CA ARMC1 HDGF PREP MYH11 PHYHIPL BRSK2 RPLP2 EEF1G SCN2B COTL1 HNRNPH1 PAFAH1B1 UBA52 RTCB HNRNPK CADM3 PSMD7 GRHPR CDH2 PICALM ASS1 CHCHD6 FARSA DLG4 STIP1 KHDRBS1 CAPZB AHCYL2 SLC25A22 ATP5F1B RPS21 RPL7 TTR BLVRA NAPB MIEN1 HP1BP3 RAPGEF4 CNTN1 PLPPR2 FSCN1 ANXA5 NDUFA2 COX6B1 LPAR1 TXNRD2 ACTR3B CAMK2A HEPACAM DLD RPL8 ABR NCEH1 SHANK3 NDUFS5 DDT PRKCG RTN4 HADHA PPP2R2D NDUFB10 PRMT5 ATP6V1G2 SLC3A2 FABP3 H2BC17 H1-0 DNAJC11 NPTX1 STRN3 LGI1 PHPT1 NDUFA12 TUBA4A SLC17A7 ACOT13 KPNA4 CYBRD1 PLCB1 VAT1 AP3M2 PCP4 ADGRL1 DENR TMOD2 PSMA5 TRIM28 RPLP0 HSPA1L OTUB1 PSMB6 FIS1 ALDH5A1 ME3 PARK7 DDX1 TPRG1L HSD17B8 STXBP6 GLUD1 CADM2 SH3GLB1 PFN1 GNAQ H1-3 LINGO1 HP MARCKS CHCHD3 COX4I1 SLC2A1 ECHS1 LASP1
Column: 12035_2025_5432_MOESM10_ESM.xlsx-DSAD_vs_Ts66_9M-Supplementary_table_11_List_of_DEPs_overlapping_between_mouse_Ts66Yah_and_human_DS_comparisons_of_old_groups

Genes (387): RPL7A OAT ANXA6 IQSEC1 PFN1 HTT RAB3A SPTBN1 PC HNRNPA2B1 AHSA1 GJA1 AARS1 THY1 SNAP25 PPM1F ATP1A1 FLOT1 PGAM1 GAPDH HSPA9 CLTB PREP DNAJC6 TPPP RPL7 PYGB AP2S1 ATP6V0D1 NFASC CNP ACTG1 SLC2A1 CCT8 RAB2A TUBB4A SLC25A3 KRT10 SNCA ATP5F1B H2AX ACTR1A PSMB3 CBR1 SLC1A2 ABAT TPM1 PGD HSPB1 SBF1 PSMB5 GNG2 AK1 MDH1 CANX RAP1B SLC1A3 UBA1 NEBL ALDH7A1 PRKAR2B LAP3 COX6C PSMC3 RALA CDH2 PDHA1 CSRP1 ANXA1 ADD1 RPN2 DNAJA2 AQP1 ATP1B1 MDH2 GNB2 GPR37L1 KPNA6 TPD52 RAB5B PALM IDH2 ATP1B3 PRKCG CRIP2 DIRAS1 PURA NDUFV1 MAPK1 OXCT1 PFN2 DSTN HMOX2 COX7A2 ATP5PO CDH13 NDUFA10 USP5 ENDOD1 PRDX6 YES1 RAP2A PSMA6 SOD1 APOA1 RPS7 RHOA HNRNPK AKR1A1 CAT ADD2 ITGB1 ARHGDIA PDIA3 RAP1GDS1 GSN REEP5 NPEPPS ARL6IP5 SNAP91 MATR3 UQCRC2 EPB41L1 PLP1 TOMM70 P4HB LY6H LDHB FTL RPLP1 PRNP RAB10 RPL4 CD59 SLC6A1 UBA52 FARSA IDH3G MBP ATP5PF CALM3 ST13 DLAT NDUFB8 XRCC5 RAP1GAP CTNNA1 CLDN11 CD9 UQCRC1 EEF1A1 DYNLL1 SYT1 CCT3 UCHL1 CAP2 MAP1B ATP6V1A PTGDS NDUFA8 AP2B1 SLC25A4 HNRNPU PSMB6 GLS MT-ND5 TXN RANBP6 SNRPD1 EPB41L3 ALDH5A1 ATP6V1C1 ZMPSTE24 ENO2 CNTNAP1 APP HBB MAG CCT4 STX1B MT-ND1 TKT AGL RPS6 A2M ATP6V1B2 EIF4A1 ANXA5 IDH3A SYN1 ATP6V1E1 KRAS DLD COX5A PAFAH1B2 VSNL1 PEBP1 SIRPA GNAO1 HPRT1 GOT2 ECHS1 RPS8 NDUFS1 PRKDC RAB35 WDR1 MTHFD1 UQCRB BSG COL1A1 SFPQ PSAP ACSL4 VCAN TUBA1B CYC1 DUSP3 LETM1 LAMP1 MARCKS CCT2 RPL23A RNH1 FASN AMPH FH RAN HNRNPH3 NDUFS3 CRYAB NDUFV2 PRKCB PSMB2 SEC31A RAB6B GSTM3 ATP5F1D ANK2 ALB PDHB ATP5MF HP MAP2K4 RPS19 ALDOA POR EEF2 H1-4 PSMC1 APOE L1CAM SLC25A12 NCAM1 CACNA2D1 VDAC2 SLC4A1 HSPE1 CS GOT1 PSMC6 OPA1 SDHA RAB1A PHB1 LAMP2 RAC1 FGG RPS9 ATP6V0C S100B KBTBD11 RAB14 GDI1 PKM CKB CDC42 BASP1 ATP5F1C RTN3 PPP1CA HADHA CD200 PARK7 PGK1 CCT5 GLUL UQCRFS1 HSPA8 ARF1 GABRG2 PGRMC1 ERLIN2 HAPLN1 COX5B PAFAH1B3 CD44 VDAC1 TUFM AP2A2 EPHX1 GAP43 GPM6A GNA11 MAP2 COX4I1 CTNNB1 QDPR PRKACB PGM1 ATP5MG RPL19 ATP2B1 PSMB1 PSMB4 RPS2 NSF ATP5PD SOD2 CRKL PSMA5 GPI NDUFS2 RAB15 FTH1 MAPT SLC3A2 YWHAZ HK1 HNRNPH1 ANXA11 GNAZ HSPD1 NME2 CLTC PIP4K2B ATP6V1G2 GARS1 SNRPD3 NDUFB4 CD81 DLST MT-ATP6 ALDH2 MT-ND2 BLVRB SNCG ALDH4A1 CORO1A ACLY HADHB HSPA4 CALR MT-ND4 LRPPRC CAPZA2 RPN1 STXBP1 DDAH1 CALM1 HNRNPA3 SUCLG1 HSP90AB1 FGB VCP SLC1A4 LYPLA2 ATP1B2 TPI1 NAP1L1 EIF2AK2 RPS13 AQP4 PPP2R1A CD47 DCTN2 PPIA SYP CSE1L CCT6A VAMP2 GFAP GNAQ PRDX5 MAT2A GPD2 RAB7A
Column: 12035_2025_5432_MOESM16_ESM.xlsx-DS_overlap_with_ALL_proteins-Gene

Genes (326): GSTM3 GNAZ PSMB5 KBTBD11 GJA1 UQCRC1 CLTC ATP5F1B HNRNPU VCAN RAB15 NDUFB8 GNB2 EEF1A1 UQCRC2 VSNL1 CYC1 CS NCAM1 STXBP1 ECHS1 ATP5F1D PFN2 HNRNPK OPA1 ALDH2 CANX CDC42 CLDN11 AGL DNAJA2 NPEPPS RNH1 AARS1 CCT2 AMPH THY1 CCT4 ANK2 ATP6V1G2 P4HB RAB5B NME2 GNAO1 CAP2 VCP SNAP25 ARL6IP5 ATP1B2 PSMC3 ATP1B1 PPM1F COL1A1 RAC1 SNCA PAFAH1B2 FTH1 PRDX6 LDHB MTHFD1 GLS CAPZA2 ENO2 LAMP2 STX1B RAB3A SNAP91 COX7A2 RPS9 ATP2B1 PAFAH1B3 CTNNB1 RALA GPI NDUFA10 IDH3A UQCRFS1 HSPD1 HSP90AB1 TUBB4A RANBP6 TPPP ANXA5 SLC1A2 CDH13 H1-4 NDUFS1 ATP5PF DIRAS1 SUCLG1 HP MAPK1 S100B HSPA9 SOD1 ADD1 ATP6V0D1 PEBP1 RPS8 CACNA2D1 PSMA6 HNRNPA2B1 CRKL EPB41L3 HBB SNRPD3 TPI1 TUFM ATP1B3 KRAS TPD52 HNRNPH1 UCHL1 ANXA1 APP EPB41L1 ALB CCT8 NDUFS3 H2AX MT-ND2 CBR1 SLC6A1 MDH1 MAP2K4 SLC4A1 SNRPD1 ATP5MG PC HADHB GPD2 SLC25A4 CORO1A ALDH5A1 PGD ATP6V0C FGG PIP4K2B RAB7A REEP5 ATP6V1A NDUFS2 CDH2 GNA11 DLD EPHX1 CD81 AHSA1 GLUL RHOA GOT2 PSMA5 TUBA1B A2M EIF2AK2 MBP MAP2 NSF COX4I1 ATP5PO DDAH1 EIF4A1 CSRP1 GSN PGK1 PTGDS ALDH4A1 CD200 APOE XRCC5 ITGB1 PPP1CA RPL19 ABAT CD44 ADD2 RAB14 PRKACB PRKAR2B PHB1 HMOX2 OXCT1 PPP2R1A DUSP3 NDUFV1 PREP ACTR1A CTNNA1 DNAJC6 PLP1 AQP1 SEC31A SFPQ GFAP ANXA11 RAP2A KPNA6 TKT SNCG L1CAM MAP1B DLST GPR37L1 PSMB1 CALR PRKCG CLTB SIRPA SYN1 IDH2 RAB6B ACLY ACSL4 DSTN GNAQ PFN1 HNRNPH3 LAMP1 FTL MAT2A RPL7 COX5A PRDX5 CSE1L MAPT NDUFA8 PSMB2 GPM6A NDUFB4 PRNP ATP6V1C1 SLC1A3 ENDOD1 PSMC6 HSPB1 HPRT1 ATP1A1 PGM1 SDHA VDAC1 LRPPRC CD59 TOMM70 CD47 MT-ND5 PKM ATP5PD EEF2 PPIA AKR1A1 RAB10 SYT1 VDAC2 ATP6V1B2 RPL23A MDH2 SOD2 RAN RPS2 PDIA3 PYGB CAT HSPE1 HADHA SYP RTN3 PURA GABRG2 GNG2 HAPLN1 GARS1 ATP5F1C LETM1 YWHAZ SPTBN1 UBA1 FGB UQCRB CRYAB SLC1A4 GAPDH MT-ATP6 COX5B DLAT RPS6 SLC25A3 MT-ND4 AK1 BLVRB PSAP PDHB LY6H RAP1GDS1 RAB35 FASN CNTNAP1 NFASC PSMB3 NEBL ARHGDIA AP2A2 PDHA1 PALM IDH3G ERLIN2 SLC3A2 WDR1 BSG CRIP2 AQP4 FH COX6C ST13 RPS7 AP2B1 BASP1 HK1 YES1 RPLP1 PSMB6 NDUFV2 PGAM1 ATP6V1E1 SLC2A1 GAP43 QDPR
Column: 12035_2025_5432_MOESM16_ESM.xlsx-DS_overlap_with_Frontal_cortex-Gene

Genes (360): CSE1L GNG2 A2M COX5A RHOA PSMC3 ST13 ATP6V0C RPS9 SNCA LYPLA2 HPRT1 SLC3A2 CD81 QDPR PDHB MARCKS ACSL4 RAP2A MT-ATP6 PHB1 MATR3 RAB1A CDC42 PDIA3 KBTBD11 RPS19 PEBP1 MAP1B SOD2 RPL7 ANXA5 ATP1B1 RPL19 CRKL SLC2A1 PPP2R1A GNAZ NME2 ALDH2 EPHX1 NPEPPS ANXA1 SNAP25 PSMB5 CKB CTNNA1 CTNNB1 NCAM1 LAMP1 ATP2B1 RAP1GDS1 SLC1A2 CS PC MAPK1 AP2S1 HNRNPH1 ARF1 DUSP3 APOE AK1 ACLY NSF KRAS MAPT IDH3G AQP1 NDUFS1 MAP2 GLS GPD2 SFPQ NDUFB4 PSMB3 TKT H2AX RAB2A PGAM1 REEP5 CCT8 COL1A1 NEBL GABRG2 THY1 HNRNPU PFN2 SYT1 CRYAB ATP5F1B DNAJC6 AQP4 GOT1 NAP1L1 P4HB RAB7A VDAC1 H1-4 PPIA NDUFS3 TXN GOT2 HNRNPA3 ATP1B3 CLTC VSNL1 SNRPD1 EEF2 CAP2 CSRP1 NDUFA8 LETM1 CLTB ENO2 DDAH1 DIRAS1 CCT4 UQCRC1 MAT2A SDHA HBB TPM1 ABAT HSPD1 RPS8 UBA1 RAB3A PSAP KPNA6 NDUFV1 CBR1 CD44 MT-ND1 SNCG TUBA1B PPM1F HADHA SPTBN1 RTN3 CAPZA2 LDHB YWHAZ RPS6 NDUFB8 NDUFV2 HNRNPK PDHA1 ATP5F1D GAP43 SNRPD3 TPI1 PYGB PSMB6 RNH1 PLP1 ERLIN2 XRCC5 LRPPRC FGB ATP5PF RAN CCT2 NDUFA10 ALB CORO1A HSPE1 PRKACB ARHGDIA MT-ND5 PURA RAB35 RAC1 MAG YES1 RAB10 TUBB4A SEC31A HNRNPA2B1 PSMA5 PFN1 ATP5MG TUFM MDH2 PSMB2 SNAP91 ADD2 VCAN PSMB1 TOMM70 PRKDC SYP SLC6A1 HK1 RAB5B KRT10 TPD52 NFASC BLVRB ENDOD1 PGK1 SLC1A3 COX4I1 AKR1A1 CALM3 VDAC2 FASN SLC25A12 ALDH7A1 GLUL SYN1 DLAT HSPA8 GFAP ATP6V1B2 MT-ND4 MDH1 DNAJA2 MAP2K4 PSMC6 MTHFD1 GPI ATP1A1 EPB41L3 ACTG1 GARS1 PSMA6 COX5B USP5 HSPB1 APP ITGB1 AGL IQSEC1 RAB6B RAB14 LY6H ALDH4A1 CAT ATP6V1E1 UQCRC2 SUCLG1 HTT SLC25A4 PSMB4 STXBP1 ATP6V0D1 SOD1 ALDOA CD59 CACNA2D1 HAPLN1 ATP5MF GAPDH VAMP2 LAP3 HNRNPH3 RPL23A CD47 PIP4K2B CNTNAP1 GNB2 RALA EIF2AK2 ANK2 LAMP2 OPA1 IDH2 OXCT1 SLC25A3 FTL CLDN11 HP AP2A2 EIF4A1 FH HSPA9 PKM BSG GJA1 SLC1A4 ATP6V1G2 UQCRFS1 PALM PRDX6 CDH2 SLC4A1 PAFAH1B2 GPM6A RPS2 ADD1 RAB15 ATP6V1C1 PPP1CA CALR STX1B RPN2 ACTR1A PRDX5 DSTN CDH13 OAT CYC1 PGM1 IDH3A FGG RPS7 WDR1 PTGDS GPR37L1 GNAO1 EPB41L1 GSTM3 AMPH ATP5PD FTH1 AP2B1 CANX TPPP CRIP2 PRKCG GDI1 PREP ATP6V1A PRKCB ATP1B2 UQCRB AARS1 GNA11 PRKAR2B HADHB MBP ECHS1 VCP HSPA4 RPLP1 ATP5PO HSP90AB1 AHSA1 ZMPSTE24 HMOX2 PRNP NDUFS2 PGD SIRPA ATP5F1C PAFAH1B3 RANBP6 COX7A2 GNAQ RPS13 DLST UCHL1 GSN BASP1 DYNLL1 ALDH5A1 CD200 EEF1A1 DLD S100B
Column: 12035_2025_5432_MOESM16_ESM.xlsx-DS_overlap_with_only_AD-Gene

Genes (30): ANXA1 COX6C MT-ND4 DLST MAP2 MT-ND2 EIF4A1 RAB10 GFAP L1CAM MBP OPA1 AQP4 LY6H ERLIN2 SYT1 RPL23A NDUFB8 RAP2A APP FTL VCAN NDUFV1 RPLP1 HP MT-ND5 MTHFD1 ATP1B2 KRT10 ABAT
Column: 12035_2025_5432_MOESM16_ESM.xlsx-DS_overlap_with_only_MCI-Gene

Genes (103): PLP1 PEBP1 DIRAS1 HPRT1 SOD1 SNCA PHB1 H2AX CDC42 RALA SLC1A2 CTNNB1 ADD1 CNTNAP1 STXBP1 COX6C ZMPSTE24 APP ALDH4A1 SLC1A3 LY6H GPM6A BLVRB YWHAZ CD44 L1CAM APOE ATP1B2 PDHB PSMB6 MAP2K4 HSPB1 RAB35 CRYAB RAB3A AMPH RPL7A SLC3A2 UQCRB NSF BSG PGD GNAZ HSPD1 PSMA5 MBP RHOA AARS1 NFASC GNB2 RPLP1 SNAP25 AP2B1 ANK2 STX1B TPI1 RAN CLDN11 MT-ND2 TPD52 KRAS PSMB1 CD47 ANXA11 HSPE1 CALM1 PPP1CA ARL6IP5 GAPDH RAB14 PFN2 COX4I1 PRKAR2B CRIP2 P4HB TPPP PPIA REEP5 VCAN LAMP1 PKM IDH2 PALM RTN3 HAPLN1 SFPQ SIRPA RAC1 ITGB1 GNG2 GFAP HADHA SYN1 PURA CCT4 PAFAH1B3 RNH1 SNRPD3 CSE1L PPM1F AP2A2 IDH3G PRDX5
Column: 12035_2025_5432_MOESM16_ESM.xlsx-DS_overlap_with_only_PCAD-Gene

Genes (352): GPI RNH1 DNAJA2 MDH2 ATP6V1A PAFAH1B3 GAP43 SBF1 FASN PSAP COX5B DLST PPIA RAB1A GAPDH TXN RPL23A PRDX6 GDI1 ECHS1 CNTNAP1 ATP5F1C HK1 CORO1A RALA FGG ATP6V1B2 ATP6V1C1 COL1A1 TPI1 ATP5MG IDH2 RAB5B HNRNPH3 GSTM3 ALDH2 SIRPA LY6H CCT4 RAP1GDS1 PGAM1 PFN2 FH SLC1A4 UQCRB HAPLN1 TUBA1B CANX CLTB RTN3 AP2A2 PFN1 RPS19 CAPZA2 ALDH5A1 MTHFD1 PGD PDIA3 HSPD1 AK1 CD59 AP2B1 NDUFB8 RAB2A EPHX1 WDR1 HSPA4 PSMC3 SYT1 RAB7A PHB1 PSMB3 PSMA6 CRKL COX5A SLC1A2 ALDOA RAB6B GNB2 RAB3A KBTBD11 ATP2B1 IDH3A AP2S1 VCP FGB GNA11 STXBP1 RAP1GAP PGK1 NDUFA10 AHSA1 PRKDC CS GSN NDUFA8 S100B STX1B HNRNPA2B1 CSE1L GNAO1 MATR3 ANXA5 HTT HSPE1 NAP1L1 RAP1B CAT TUFM GFAP GLS PSMB6 GOT2 CKB RAC1 YWHAZ VDAC2 CLDN11 HP MT-ND5 SUCLG1 LYPLA2 PSMC1 ATP5F1B SLC3A2 OXCT1 UQCRFS1 FLOT1 MAPK1 GNG2 PTGDS CD9 UQCRC1 LAMP1 CCT6A PPP1CA ABAT SEC31A PRKCG NDUFS2 PSMC6 GNAZ DDAH1 A2M NDUFS1 NSF PDHA1 CCT2 PSMB2 DLAT RPS13 UBA1 CCT8 NCAM1 ARL6IP5 ATP5PF AQP1 PREP DLD ACTR1A ANK2 CD200 LDHB HADHA MDH1 MBP GARS1 PRKACB EEF2 RPS7 CTNNB1 ATP5F1D ST13 GJA1 OPA1 SNAP91 RAP2A ATP1B2 ATP1B1 HMOX2 MAP2 NDUFV1 SYN1 DYNLL1 GNAQ RPL4 PAFAH1B2 CD44 DUSP3 APOA1 PSMA5 KRAS NDUFV2 SFPQ VAMP2 NFASC ANXA6 UQCRC2 RAB10 CDC42 VSNL1 RAN PIP4K2B HNRNPH1 ALDH7A1 SNAP25 COX7A2 DIRAS1 HSPA8 TPPP PSMB5 CD47 CNP PRDX5 H1-4 TOMM70 CD81 TKT USP5 POR GOT1 VDAC1 SNCG CBR1 ENO2 SDHA MAT2A RHOA ARHGDIA PDHB PALM ATP6V1G2 RPN1 DSTN APP SNCA HNRNPA3 HNRNPU CALM3 HADHB ATP6V0D1 ANXA1 ATP6V1E1 EPB41L1 AGL EIF4A1 BLVRB DNAJC6 CYC1 AMPH PRKCB HPRT1 MAG NPEPPS COX6C GPM6A PSMB1 PRNP ATP5PD BASP1 TUBB4A CCT5 SYP ADD2 GPR37L1 RPS2 SNRPD3 ALDH4A1 ITGB1 CRIP2 GPD2 CDH13 SLC2A1 CACNA2D1 PC FTH1 MAP2K4 IDH3G NDUFS3 EPB41L3 MAP1B VCAN SOD1 OAT ATP1A1 THY1 SLC25A12 NEBL RPS6 ERLIN2 TPD52 HSPB1 HSPA9 SPTBN1 RPL7A APOE CSRP1 COX4I1 FTL TPM1 SOD2 MAPT PURA AARS1 XRCC5 PLP1 HBB GLUL HSP90AB1 IQSEC1 CALR ATP5MF NDUFB4 AQP4 HNRNPK L1CAM SLC1A3 ARF1 CDH2 P4HB RAB35 PSMB4 PPP2R1A CCT3 MARCKS PYGB CAP2 ANXA11 PGM1 LRPPRC QDPR ENDOD1 ACLY SLC25A4 AKR1A1 SLC25A3 RAB14 CLTC BSG ATP5PO PKM LAP3 LETM1 ADD1 PRKAR2B CRYAB RPS8 PEBP1 RPS9 UCHL1 RPL7 UBA52
Column: 12035_2025_5432_MOESM16_ESM.xlsx-DS_overlap_with_only_plaques-Gene

Genes (60): PDHB SYN1 VDAC1 ATP5PO STX1B DCTN2 ATP5F1D ECHS1 TUFM PRKDC AK1 PARK7 STXBP1 PSMB5 SNAP25 FARSA GNAO1 TUBB4A CAP2 FH MAPT COX5A NME2 PGRMC1 ATP1A1 EEF2 HSPB1 ATP6V1A RPL7 USP5 SNCG CAT ATP6V1B2 BASP1 RPL7A QDPR BLVRB EPB41L3 ATP2B1 XRCC5 GOT1 GDI1 COX4I1 HNRNPH3 FASN AMPH HSPE1 COX5B ATP5MG RPS7 PGAM1 ENO2 CANX UQCRFS1 AARS1 GFAP CBR1 PFN1 RAB7A UQCRC1
Column: 12035_2025_5432_MOESM16_ESM.xlsx-DS_overlap_with_only_NFT-Gene

Genes (180): ATP6V0A1 TPM1 ATP5PF NEGR1 RAP2A CAMK2A SLC8A2 NDUFV2 MTHFD1 NDUFA8 LAMP1 NCEH1 CORO2B EIF2AK2 FH PDHA1 H2AX CALM1 ALDH5A1 AQP4 YES1 RAB7A PGRMC1 HSPA8 NCAM1 GFAP CD9 CDH13 DCTN2 SYN1 ANXA5 CD44 COX6C GNAO1 CLTB ATP1B3 EPHX1 COX5A HK1 PHF24 ATP8A1 KRT10 VCP CD59 DLAT MAG PSAP LAMP2 CADM3 CALM3 CYBRD1 VCAN AKR1A1 DCXR SLC2A1 GABRG2 RAB35 PCBP1 ICAM5 CBR1 PPP2R2D CDH2 PYGB EPB41L3 RUFY3 NUDCD3 RPS2 H4C1 LRRC47 WDR37 HADHB SPTBN1 CD47 CD81 ACLY RPL7 PC QDPR MAPRE3 CYC1 PRRT2 MAP2 UCHL1 COX7A2 PSMB1 ENPP6 LDHB EEF1G HAPLN1 CSE1L TPD52 GPM6A TPI1 UQCRB TXN RAB3A HP1BP3 ANXA6 PAFAH1B3 DLST DLD CKB AP2S1 STX12 OXCT1 RAB10 RPS19 H2BC18 EIF4A1 H1-4 GNG2 MAPT SV2A PGD ENO2 DPP6 RAB5B HSPD1 RAB1A NPEPPS GLUL NAP1L1 RALA CACNA2D1 PADI2 XRCC5 STUM HSDL2 PFN1 GAP43 PARK7 CEND1 MYO5A G3BP2 ANXA2 RNH1 SYP P4HB PSMC3 CNP GOT1 SLC3A2 RAB14 KIF21A CRIP2 HSP90AB1 ATP5MF SUCLG1 EEF2 PKM HSPB1 ANXA1 GNAZ SIRT2 CAND1 SV2B VDAC3 RAB15 RAB2A COX5B RAP1GDS1 HNRNPA3 NCKAP1 ATP2B1 FARSA RAB6B PLP1 SLC25A4 CARNS1 GJA1 PDHB HPCAL4 EPB41L1 POR PGAM1 MARCKS TPRG1L ARHGDIA COX4I1 ATP1B2
Column: 12035_2025_5432_MOESM17_ESM.xlsx-DSAD_overlap_with_ALL_proteins-Gene

Genes (138): GJA1 NCAM1 ATP8A1 COX7A2 PSMC3 QDPR RALA ACLY RAB10 EEF2 MAPRE3 HK1 NPEPPS GNG2 CACNA2D1 HSDL2 VCP NCKAP1 LAMP1 G3BP2 RAB14 PC GFAP COX5A SLC2A1 FH SLC25A4 PDHB ATP5PF HSPD1 HPCAL4 AKR1A1 MAPT RPS2 RNH1 EIF2AK2 TPD52 P4HB NEGR1 ATP2B1 RAB15 PAFAH1B3 CD81 DLST CEND1 ATP1B2 HADHB PADI2 RAP2A SUCLG1 PLP1 PFN1 ANXA5 ANXA2 PRRT2 CRIP2 GNAO1 CD59 CLTB LAMP2 LDHB ENO2 EIF4A1 YES1 CAMK2A GAP43 CORO2B CAND1 RAB6B RPL7 COX5B HSP90AB1 ALDH5A1 DCXR CYBRD1 PYGB SV2B GNAZ COX4I1 VDAC3 VCAN GLUL CSE1L PHF24 NDUFV2 H2AX NCEH1 PKM PGD RAB7A GABRG2 EPHX1 CADM3 CDH2 COX6C GPM6A HP1BP3 AQP4 DLD CYC1 RAB5B RAB3A PPP2R2D CDH13 OXCT1 PSMB1 UCHL1 RAP1GDS1 ATP1B3 PDHA1 CD47 ARHGDIA TPI1 KIF21A UQCRB SLC3A2 EPB41L1 TPRG1L MTHFD1 SV2A XRCC5 CBR1 NDUFA8 FARSA HAPLN1 H1-4 SYP CD44 DPP6 EPB41L3 DLAT H2BC18 MAP2 RAB35 PSAP SYN1 PGAM1 SLC8A2
Column: 12035_2025_5432_MOESM17_ESM.xlsx-DSAD_overlap_with_Frontal_corte-Gene; 12035_2025_5432_MOESM17_ESM.xlsx-DSAD_overlap_with_Frontal_corte-Unnamed_21

Genes (178): NUDCD3 ALDH5A1 PPP2R2D G3BP2 PCBP1 RAP2A PHF24 GJA1 TXN PADI2 MAPT AKR1A1 HADHB NCEH1 RNH1 ICAM5 ATP6V0A1 GABRG2 EPB41L3 SLC2A1 AQP4 CLTB RAB7A ATP5PF COX5A PSMB1 ARHGDIA CD59 PKM GNAZ CD9 WDR37 CSE1L RALA ENPP6 TPD52 DLD NCKAP1 CKB COX4I1 HSPB1 COX6C CORO2B HSPA8 DLST GOT1 SUCLG1 H4C1 KIF21A NEGR1 MAPRE3 YES1 CADM3 H2AX COX5B CYBRD1 RPS2 PSAP SV2A NAP1L1 ATP1B3 DCXR MTHFD1 CACNA2D1 RPS19 HNRNPA3 GNG2 QDPR RAB6B CYC1 HP1BP3 TPRG1L VCAN PARK7 RPL7 GFAP XRCC5 PYGB FARSA CD81 MARCKS VCP DLAT GNAO1 ATP2B1 CRIP2 MAG EIF4A1 PFN1 CEND1 SLC3A2 EPB41L1 HPCAL4 STUM GLUL HK1 KRT10 MAP2 NDUFV2 LAMP2 RAB14 ANXA2 CBR1 POR ATP5MF RAB3A EEF2 FH LDHB PC H2BC18 PGAM1 PRRT2 UCHL1 PAFAH1B3 RUFY3 EIF2AK2 HSDL2 UQCRB PDHA1 DCTN2 RAB5B HSPD1 HAPLN1 AP2S1 RAB2A SLC25A4 CD47 GAP43 SPTBN1 RAB35 SV2B CDH13 CARNS1 ENO2 CDH2 RAP1GDS1 NCAM1 CD44 CAND1 GPM6A H1-4 EEF1G STX12 RAB15 ACLY TPM1 NPEPPS PLP1 ANXA6 LAMP1 P4HB VDAC3 NDUFA8 ANXA1 ANXA5 CAMK2A PGD EPHX1 COX7A2 CNP LRRC47 MYO5A RAB1A SLC8A2 PDHB PGRMC1 SYP TPI1 ATP1B2 HSP90AB1 SIRT2 OXCT1 SYN1 PSMC3 CALM3 ATP8A1 RAB10
Column: 12035_2025_5432_MOESM17_ESM.xlsx-DSAD_overlap_with_onlyAD-Gene

Genes (19): AQP4 SV2B GFAP RAP2A HP1BP3 RAB10 MTHFD1 KRT10 ANXA2 MAP2 DLST DPP6 PRRT2 EIF4A1 COX6C ATP1B2 VCAN PPP2R2D NCEH1
Column: 12035_2025_5432_MOESM17_ESM.xlsx-DSAD_overlap_with_only_MCI-Gene

Genes (42): PGD RAB35 UQCRB CRIP2 PDHB RALA G3BP2 H2AX COX4I1 GNG2 RNH1 COX6C SYN1 GFAP RAB14 PHF24 SLC3A2 TPD52 GPM6A HPCAL4 VCAN PSMB1 CSE1L CALM1 GNAZ LAMP1 CD47 PLP1 HAPLN1 PADI2 PAFAH1B3 TPI1 CD44 PKM P4HB RAB3A VDAC3 SLC8A2 HSPD1 TPRG1L NCKAP1 ATP1B2
Column: 12035_2025_5432_MOESM17_ESM.xlsx-DSAD_overalap_with_only_PCAD-Gene

Genes (44): EPB41L3 FH RPS19 DCTN2 RPL7 PARK7 HPCAL4 PCBP1 MYO5A SPTBN1 GNAO1 ATP5PF COX5B RAB7A COX4I1 ENO2 GAP43 CBR1 QDPR EEF2 EEF1G MARCKS PGAM1 GLUL HSPB1 FARSA GOT1 CAMK2A H4C1 MAPT LDHB SYN1 COX5A XRCC5 PGRMC1 PDHB CEND1 GFAP ATP2B1 ANXA1 PLP1 PFN1 CADM3 ATP6V0A1
Column: 12035_2025_5432_MOESM17_ESM.xlsx-DSAD_overlap_with_only_NFT-Gene

Genes (152): SYN1 GOT1 HSPD1 DLD CRIP2 RAB5B TPI1 VCP PYGB LRRC47 ATP2B1 TXN FARSA SLC2A1 CADM3 CAMK2A ACLY COX5B MAPRE3 PAFAH1B3 STUM RAB1A CD81 GJA1 CDH2 RAB10 ENO2 SLC8A2 RPL7 CKB CD59 PSMC3 COX5A NUDCD3 GNG2 HSPA8 CLTB RAB14 CACNA2D1 CYC1 NCKAP1 EPB41L1 RAB35 NPEPPS PSMB1 EPB41L3 CNP ANXA5 AP2S1 MTHFD1 SIRT2 RAB6B ATP5PF SV2B XRCC5 PHF24 MAP2 QDPR GNAZ RPS2 AQP4 CORO2B TPRG1L ANXA6 NEGR1 RAB3A PGAM1 WDR37 SV2A HK1 PGD HAPLN1 RAP1GDS1 HSDL2 COX7A2 RUFY3 UCHL1 HNRNPA3 PDHA1 ENPP6 MAG VDAC3 NCAM1 NAP1L1 LDHB HPCAL4 STX12 VCAN SUCLG1 ALDH5A1 HADHB PC TPD52 UQCRB CALM3 NDUFV2 GLUL OXCT1 RNH1 ICAM5 HP1BP3 DLAT KIF21A PKM P4HB CD44 CSE1L SYP RAB2A DLST ATP5MF CBR1 EIF4A1 PFN1 TPM1 SLC25A4 PRRT2 FH NDUFA8 DCXR CD9 NCEH1 AKR1A1 MAPT ANXA2 POR RALA PSAP ATP8A1 H1-4 COX4I1 RAP2A COX6C CD47 GPM6A CDH13 SLC3A2 CAND1 PDHB ATP1B2 GNAO1 PADI2 HSP90AB1 GAP43 RAB7A GFAP EPHX1 PLP1 ARHGDIA LAMP1 CEND1 EEF2
Column: 12035_2025_5432_MOESM17_ESM.xlsx-DSAD_overlap_with_only_plaques-Gene

Paper: PMC12638384 (part 2 of 2)
